Gene lists read by software from the paper's tables and supplementary files (Rummagene). Names were converted to human gene symbols, whatever the organism studied; row order is not kept.

Genes (9): FAU, RPS21, RPS23, RPS24, RPS25, RPS26, RPS27, RPS28, RPS29
Column: pnas.2320777121.sapp.pdf-67-Unnamed_3

Paper: PMC11046701
